Source: Rummagene, which extracts columns of genes from supplementary tables. Genes are given as human symbols even where the study used another organism, and not in the table's order.

Genes (14): ANO6 CDR2L CEP89 EN1 FOXB1 GUCY1A2 IER5L IL17RD KCNJ2 MAP2 NIBAN1 PRSS23 SFRP1 SH3RF3
Column: animals-14-02214.nxml-Table_1-Gene_Name

Paper: PMC11311097
